Gene lists read by software from the paper's tables and supplementary files (Rummagene). Names were converted to human gene symbols, whatever the organism studied; row order is not kept.

Genes (5): CD5, CD2, CD4, CD6, CD7
Column: OpenVetJ-13-1277.nxml--Isolate_code
Caption: such as Salmonella enterica subsp. Arizonae and Salmonella enterica subsp. enterica serovar Typhi, respectively. **Table 1**  Comparison between the nucleotide sequences of current study Salmonella isolates with GenBank sequences (BLAST software)CD1CD2CD3CD4CD5CD6CD7

Paper: PMC10658018
